Paper: PMC9050715
Gene lists read by software from the paper's tables and supplementary files (Rummagene). Names were converted to human gene symbols, whatever the organism studied; row order is not kept.

Column: 41467_2022_29767_MOESM8_ESM.xlsx-Fig_3c-Unnamed_9
Genes (7): ARID1A, ARID1B, CD5L, FBXW7, MUC6, SMARCA4, TP53

Column: 41467_2022_29767_MOESM3_ESM.xlsx-Supplementary_Data_File_7-Supplementary_Data_File_7_Trunk_Mutation_Genes
Caption: sequenced whole genomes of 340 purified biopsies at high-depth (median 76X [range 40X - **1**)  Supplementary Data File 1 to 35
Genes (1216): ABCA12, ABCA13, ABCA3, ABCA4, ABCB1, ABCB4, ABCB6, ABCG8, ABI3, ACAD9, ACAP1, ACBD4, ACIN1, ACOXL, ADAM12, ADAM32, ADAM33, ADAM7, ADAMTS16, ADAMTS18, ADAMTSL1, ADCY3, ADD2, ADD3, ADGB, ADGRB2, ADGRB3, ADGRL2, ADGRV1, ADORA2A, AEN, AFF2, AFTPH, AGBL1, AHCTF1, AHNAK, AK9, AKAP8, AKR1E2, AKR7L, ALDH3B2, ALK, ALMS1, AMBN, AMBRA1, AMER1, AMER3, AMY2A, ANGPT1, ANGPTL4, ANK2, ANKK1, ANKRD27, ANKRD30A, ANKRD36, ANKS1B, ANOS1, ANTXR2, AOC3, AP2A2, APBA1, APC, APH1A, APOD, APPL1, APRT, AQP6, ARFGEF3, ARHGAP23, ARHGAP25, ARHGAP27, ARHGAP28, ARHGAP31, ARHGAP33, ARHGAP36, ARHGEF10L, ARHGEF33, ARHGEF4, ARID1A, ARID1B, ARID2, ARL14, ARL6IP4, ASCC3, ASH1L, ASIC2, ASPH, ASPSCR1, ASTN2, ATG2A, ATIC, ATP10A, ATP11B, ATP13A4, ATP1A1, ATP6V0A1, ATP8B4, ATRN, ATRNL1, B3GNT6, B3GNT7, B4GALNT1, B4GALNT2, B4GALNT4, BABAM2, BACH1, BACH2, BARX1, BBS12, BCHE, BCL7A, BCLAF1, BCO1, BDNF, BEST1, BHLHE22, BIRC6, BMP4, BMP6, BNC2, BRAF, BRCA1, BRI3BP, C10orf71, C11orf65, C16orf78, C22orf42, C2CD4C, C2orf80, C4orf17, C6orf118, C6orf47, C7orf57, C8orf34, CA9, CACNA1B, CACNA1F, CACNA1G, CACNA2D3, CACNB1, CACNB2, CACNB3, CACNG8, CADPS, CALY, CAMK1G, CAMK4, CAMTA1, CAPN1, CARD9, CARMIL3, CASQ1, CASS4, CATSPERD, CAVIN1, CBLL2, CBX6, CBX8, CCDC13, CCDC150, CCDC169-SOHLH2, CCDC171, CCDC172, CCDC191, CCDC27, CCDC3, CCDC39, CCDC40, CCDC60, CCDC69, CCDC80, CCDC88B, CCDC88C, CCDC9, CCDC91, CCDC93, CCKAR, CCNC, CCR9, CCT2, CCT4, CCT8L2, CD163L1, CD1C, CD300A, CD55, CD5L, CD79B, CDC37, CDC42BPA, CDH15, CDH16, CDH18, CDH23, CDH26, CDHR1, CDK18, CDK5RAP3, CDKN2A, CDSN, CECR2, CENPF, CEP170B, CEP290, CEP57, CERS4, CES2, CETP, CFAP46, CFAP54, CFHR4, CHCHD6, CHD6, CHMP2A, CHN1, CHPF, CHRM1, CHRM3, CHRNA10, CHRNA6, CHST10, CHST9, CIB2, CIBAR1, CIRSR, CIT, CLASRP, CLEC12B, CLEC14A, CLEC4F, CLK3, CLMN, CLRN1, CLSTN2, CNBD1, CNN1, CNTN6, CNTNAP5, COA6, COL11A1, COL12A1, COL18A1, COL19A1, COL4A4, COL4A5, COL5A1, COL6A1, COL6A3, COLEC11, COLEC12, COPS2, COPS7A, COX7B2, CPA6, CPAMD8, CPE, CPNE3, CPNE4, CPS1, CPT1B, CRAMP1, CRB2, CRHR1, CRX, CRYBA1, CSF2RB, CSMD1, CSMD2, CSMD3, CTNNA3, CTNND1, CTNND2, CTSC, CUBN, CUTA, CUX1, CYLC2, CYP11B1, CYP7B1, DACT2, DAPK1, DBH, DCC, DCDC1, DCDC2, DCHS1, DCHS2, DDX55, DDX60L, DGAT2, DHX9, DIP2C, DLG1, DLGAP1, DLGAP4, DLX6, DMRT2, DNAAF11, DNAH1, DNAH11, DNAH14, DNAH17, DNAH5, DNAH7, DNAH8, DNAH9, DNAJC13, DNAJC3, DNM1, DOCK10, DOCK2, DOCK3, DOCK9, DOK1, DPH7, DPP10, DPYS, DRD4, DRGX, DSCAML1, DSG4, DST, DTHD1, DUOXA2, DUSP18, DUSP26, DYSF, EDAR, EDNRB, EEF1A1, EFCAB6, EGLN2, EGR2, EGR4, EHD1, EIF2AK2, EIF2AK4, EIF4E, EIF4G1, EIF5B, ELMO1, ELOA2, EME1, EML1, ENPP1, EP300, EPGN, EPHA3, EPHA5, EPHA6, EPHB2, EPHX3, ERBB3, ERBB4, ERCC2, ERCC6L2, ESRRG, ETHE1, ETV6, EVI5, EXD3, EXOC8, EXPH5, EXT2, EYS, F12, F13A1, F13B, F5, F7, FA2H, FAAP100, FABP7, FAF1, FAM20A, FAM47B, FAM89A, FAS, FASTKD4, FAT1, FAT2, FBLN2, FBN1, FBN3, FERMT2, FERMT3, FIGN, FIZ1, FKBP4, FLG, FLG2, FLT3, FMN2, FNIP1, FOCAD, FOXG1, FPGT-TNNI3K, FRMD4A, FRYL, FSCN3, FSIP2, FSTL5, FTCD, FTH1, FUZ, FXR2, FZD9, GABRB3, GABRE, GABRG2, GADD45GIP1, GALNT17, GALNT18, GANC, GAPVD1, GARRE1, GATA2, GATA5, GBE1, GBF1, GBP4, GCN1, GFRA4, GGN, GGT6, GGT7, GHR, GJA9, GJD4, GLB1, GLI3, GLRB, GMPPB, GNA14, GNAS, GNMT, GOLGA3, GOLGA6L2, GPAM, GPR153, GPR158, GPR161, GPR33, GPRC6A, GRB2, GREB1L, GRIA1, GRIA2, GRIA4, GRID2, GRIK2, GRIN2A, GRM1, GRM7, GSDME, GSN, H1-5, H3C12, H3C6, HAX1, HBEGF, HCK, HCN1, HCRTR2, HDAC5, HDAC6, HDGFL2, HECTD1, HECW1, HELZ2, HERC6, HERPUD1, HEYL, HFM1, HHATL, HIP1, HLA-DOA, HLA-DPA1, HLTF, HMCN1, HNRNPLL, HOXB5, HRNR, HS3ST2, HSPA12A, HSPA6, HSPG2, HTR1F, HUNK, HYDIN, IFFO2, IFIT5, IFNA17, IFNL4, IGDCC4, IGFN1, IGSF21, IKZF4, IL16, IL2RG, IMPACT, IMPG2, INPP5F, INTS4, IPO11, IRAK4, IRF2BP1, IRF3, IRF6, IRF7, IRGQ, IRX1, IRX5, ITGA7, ITGAX, ITIH1, ITIH5, ITPRIPL2, ITSN1, JAKMIP3, JAM2, JPH2, JUNB, KATNA1, KBTBD2, KCNA1, KCNG1, KCNH2, KCNH8, KCNJ16, KCNJ3, KCNK4, KCNMA1, KCNN1, KCNN2, KCNQ3, KCNQ5, KCNT1, KCNU1, KCTD20, KCTD3, KDM6A, KDM6B, KHDC1L, KIAA1549, KIAA1549L, KIF17, KIF20B, KIF2B, KIF5B, KIRREL1, KLF11, KLHL2, KLHL29, KLHL32, KMT2B, KMT5B, KNDC1, KRR1, KRT18, KRT9, KRTAP26-1, KRTAP4-9, L1CAM, LAMA1, LAMA3, LAMA5, LAMC3, LCE3A, LCLAT1, LDB3, LEPR, LETMD1, LGALS16, LHCGR, LILRA1, LIN28B, LMNTD1, LOXHD1, LRFN5, LRP1, LRP2, LRRC14B, LRRC3B, LRRC66, LRRC7, LRRC71, LRRC8C, LRRFIP1, LRRN3, LRRTM1, LRTM2, LST1, LY9, LYG2, MACF1, MADD, MALRD1, MAP3K12, MAP3K5, MAP4, MAP6, MAPK8IP3, MAPKAP1, MARCHF8, MC2R, MC3R, MC5R, MCF2L, MCHR1, MCHR2, MCM8, MECOM, MED12, MED21, MED23, MEN1, MET, METAP2, METTL25B, MIB1, MICB, MINAR1, MKRN3, MLN, MME, MMP17, MMP3, MOCOS, MPDZ, MPO, MPRIP, MRAS, MRGPRX1, MRPL45, MRPS31, MSANTD2, MTERF3, MTHFD1L, MTOR, MTPAP, MUC12, MUC16, MUC17, MUC19, MUC20, MUC3A, MUC5B, MUC6, MVD, MXI1, MYBL1, MYBL2, MYC, MYEOV, MYF5, MYF6, MYH11, MYH14, MYH2, MYH4, MYH7, MYO18B, MYO1H, MYOM1, MYOT, MYPN, MYRF, MYT1L, NAALAD2, NACAD, NALCN, NANOG, NAP1L3, NASP, NBAS, NBEA, NBEAL2, NBR1, NCAM1, NCAM2, NCBP1, NCKAP1, NCOA2, NCOA3, NCOA6, NCOR1, NCOR2, NDUFA5, NECTIN3, NEK10, NEK5, NEUROD1, NFATC4, NKAIN2, NKX2-4, NLGN1, NLRC5, NLRP10, NLRP7, NLRP8, NMD3, NME8, NMT2, NOTCH1, NPBWR1, NRG1, NRK, NRXN2, NTNG1, NUDT21, NUP210L, NUS1, OAS1, OBSL1, ODAD3, ODF2L, OGDHL, OGFR, OLFM3, ONECUT1, OPCML, OR12D2, OR1L4, OR2A12, OR2B2, OR2M3, OR2M5, OR2M7, OR2T8, OR2W3, OR4D1, OR4D2, OR4K2, OR4S2, OR51E1, OR52A5, OR52L1, OR52R1, OR52W1, OR56A1, OR5AR1, OR5D14, OR5H15, OR5H6, OR5J2, OR5T2, OR5W2, OR6C6, OR7G2, OR8H3, OR8I2, OR8J2, OR8S1, OR8U3, OSBPL7, OSBPL8, OSGEP, OSGIN1, OTOGL, P4HTM, PALLD, PALM, PAOX, PAPPA, PAPSS1, PASD1, PBK, PCCA, PCDH15, PCDH17, PCDH18, PCDH8, PCDHA10, PCDHB13, PCDHB2, PCDHB3, PCDHGA12, PCDHGA9, PCLO, PCNX1, PDE1B, PDE1C, PDE3A, PDE4DIP, PDF, PDGFD, PDXDC1, PDZRN4, PEX16, PGAM5, PGD, PGR, PHF1, PHYHD1, PI4KA, PIK3C2G, PIK3C3, PIK3R5, PIN1, PKD1L2, PKDCC, PKHD1L1, PKNOX2, PKP2, PLA2G4B, PLCB2, PLCH2, PLD1, PLD5, PLEKHG1, PLK1, PLK3, PLXNA1, PLXNB2, PLXNC1, PMFBP1, PNKD, POFUT2, POLE, POLG, POLG2, POLR1D, POLR3B, POLR3C, POSTN, POTEG, PP2D1, PPFIA2, PPP1R10, PPP1R3A, PPP1R3E, PPP1R9A, PPP2R2C, PPP6R1, PPP6R2, PRDM9, PRELP, PREX1, PREX2, PRKACA, PRKD1, PRKDC, PRODH2, PROKR2, PROM2, PRP4K, PRPH, PRR22, PRR23E, PRR35, PRRC2B, PRTG, PSG4, PSG5, PSG7, PSMA8, PSME2, PSPC1, PTCH2, PTPRB, PTPRE, PTPRS, PTPRU, PUF60, PWP2, PXDN, PYCR1, PYDC1, PYGM, PYY, PZP, QSOX1, R3HDM2, RAB2B, RAB35, RAD51AP2, RALGAPB, RAPGEF5, RASL10B, RASSF1, RBCK1, RBFOX1, RBKS, RBL2, RBM44, RBM5, RBP3, RCN3, REL, RERE, RESF1, RET, RETNLB, RFPL1, RFPL3, RFX3, RGL1, RGMA, RGPD4, RGS6, RHBDF2, RHBG, RHOD, RIMS1, RIOK3, RNF217, RNF32, ROBO1, ROBO3, RP1, RPL41, RPRML, RPS6KB1, RPTOR, RSF1, RSPH4A, RTL4, RUBCNL, RYK, RYR3, S1PR3, SACS, SALL1, SALL3, SAMHD1, SAXO6, SBSPON, SCAF8, SCLY, SCN7A, SCN9A, SEC16A, SEC24A, SEL1L, SEMA5B, SEPTIN14, SERAC1, SERINC1, SETD2, SETD5, SFMBT2, SH2D3C, SH3GL3, SHOX2, SHROOM2, SIPA1L1, SIRPD, SKOR1, SKOR2, SLBP, SLC14A2, SLC16A9, SLC22A10, SLC22A8, SLC23A2, SLC24A2, SLC25A20, SLC25A21, SLC25A36, SLC27A3, SLC28A2, SLC35F1, SLC37A2, SLC39A12, SLC6A17, SLC6A2, SLC7A1, SLC7A6, SLC7A9, SLCO6A1, SLITRK1, SMARCA4, SMIM17, SNUPN, SNX13, SNX14, SORCS1, SORL1, SOX1, SOX17, SOX30, SP1, SPAG1, SPAG16, SPATA31D1, SPCS2, SPCS3, SPEG, SPG11, SPG7, SPHKAP, SPINK9, SPMIP7, SPOCK3, SPPL2C, SPTA1, SPTB, SQLE, SREBF2, SRGAP3, SS18, SSH2, ST3GAL3, STAB2, STAC, STAG3, STAT1, STEAP3, STIM1, STKLD1, STON1-GTF2A1L, STOX2, STRIP1, STXBP2, STXBP5L, SULT1A2, SUN1, SUN5, SVEP1, SYNE1, SYNE2, SYT10, SYT16, SYT8, TACC2, TAF1L, TAF9B, TAL1, TAOK1, TAS2R46, TBC1D24, TBCK, TCEAL1, TCN1, TDO2, TDRD12, TDRD15, TENT4A, TESPA1, TET2, TEX11, TEX15, TG, TGM7, THAP5, THBS1, THSD7B, TLL1, TLL2, TLR2, TLR4, TM4SF19, TMCC3, TMED7, TMEM121B, TMEM132D, TMEM150B, TMEM161B, TMEM187, TMEM207, TMEM254, TMEM260, TMEM45B, TMOD1, TMPRSS11B, TMPRSS11F, TMPRSS3, TMPRSS9, TMUB1, TMX1, TNFSF4, TNKS, TNS1, TNXB, TOB1, TOGARAM1, TONSL, TOP2B, TOP3A, TP53, TPO, TPP2, TPTE, TPTE2, TRAF6, TRANK1, TRAPPC14, TRAPPC2L, TRDMT1, TRDN, TRIM49B, TRIM50, TRIM64C, TRIM9, TRIML1, TRIP6, TRPA1, TRPC3, TRPC4, TRPC7, TRPM1, TRPS1, TRRAP, TSEN2, TSHZ3, TSPAN19, TSPYL5, TTC16, TTC22, TTC6, TTN, TUBA3D, TUSC1, TYW1, U2SURP, UBE2B, UBE3A, UBN2, UGGT2, UGT3A2, ULK4, UNC13A, UNC13C, UNC5D, UNC79, UNC80, UNC93A, UQCC1, UQCRC2, UROC1, USH2A, USP19, USP20, USP31, USP35, USP9X, UTRN, VANGL2, VARS1, VIPR2, VPS35, VPS41, VPS52, VPS8, VSIR, WDR49, WDR72, WWC1, XIRP2, XPO4, XPO5, XRN1, ZAP70, ZBBX, ZBTB16, ZBTB35, ZC3H13, ZC3H6, ZDHHC2, ZDHHC24, ZFHX4, ZFP28, ZFP64, ZFP92, ZIC1, ZIM2, ZKSCAN7, ZKSCAN8, ZMAT1, ZNF208, ZNF268, ZNF280C, ZNF318, ZNF331, ZNF350, ZNF408, ZNF415, ZNF423, ZNF43, ZNF479, ZNF502, ZNF512B, ZNF527, ZNF536, ZNF560, ZNF573, ZNF577, ZNF614, ZNF624, ZNF628, ZNF648, ZNF658, ZNF668, ZNF677, ZNF69, ZNF703, ZNF728, ZNF729, ZNF730, ZNF732, ZNF79, ZNF804A, ZNF804B, ZNF805, ZNF821, ZNF850, ZNF862, ZNF93, ZNF98, ZNF99, ZNRD2, ZSCAN31, ZSCAN4, ZSWIM5, ZYG11A

Column: 41467_2022_29767_MOESM3_ESM.xlsx-Supplementary_Data_File_7-Unnamed_1
Caption: sequenced whole genomes of 340 purified biopsies at high-depth (median 76X [range 40X - **1**)  Supplementary Data File 1 to 35
Genes (39): ABCB1, APC, ARID1A, ARID1B, ARID2, BRAF, C6orf118, CDH18, CDKN2A, CNTNAP5, CTNNA3, CYP7B1, DNAH7, DOCK2, ELMO1, EPHA3, ERBB4, EYS, F5, HECW1, KCNQ3, KCNU1, KDM6A, MECOM, MET, MUC6, MYC, MYO18B, NOTCH1, PCDH17, RBFOX1, SLC39A12, SMARCA4, SYNE1, TLL1, TLR4, TP53, TRPA1, TSHZ3

Column: 41467_2022_29767_MOESM3_ESM.xlsx-Supplementary_Data_File_7-Unnamed_2
Caption: sequenced whole genomes of 340 purified biopsies at high-depth (median 76X [range 40X - **1**)  Supplementary Data File 1 to 35
Genes (17): APC, ARID1A, ARID1B, ARID2, CDKN2A, CNBD1, CTNND1, EIF5B, ERBB3, ERBB4, FLG, FRMD4A, GNAS, PCCA, TP53, ZC3H13, ZNF804B

Column: 41467_2022_29767_MOESM3_ESM.xlsx-Supplementary_Data_File_8-Supplementary_Data_File_8_ESAD_Genes_of_Interest_Alteration_Frequency_SNV_SV_HD_Amplification
Caption: sequenced whole genomes of 340 purified biopsies at high-depth (median 76X [range 40X - **1**)  Supplementary Data File 1 to 35
Genes (126): ABCB1, ACTL7B, ACVR1B, ACVR2A, AGBL4, AJAP1, AKAP6, APC, ARID1A, ARID1B, ARID2, AXIN1, B2M, BRAF, C6orf118, CCDC102B, CCND1, CCND3, CCNE1, CCSER1, CD1A, CDH1, CDH18, CDK12, CDK14, CDK6, CDKN1B, CDKN2A, CHD4, CHL1, CNTNAP5, COIL, CRISPLD1, CTNNA2, CTNNA3, CTNNB1, CYP7B1, DNAH7, DOCK2, EGFR, ELF3, ELMO1, EPHA2, EPHA3, ERBB2, ERBB4, EYS, F5, FBXW7, FHIT, FRS2, GATA4, GATA6, GATAD1, GPATCH8, H3C2, HECW1, IGF1R, IMMP2L, INSYN2B, JAK1, JUP, KAT6A, KCNQ3, KCNU1, KDM6A, KRAS, LIN7A, LRRK2, MACROD2, MAP2K7, MAP3K1, MBD6, MDM2, MECOM, MET, MSH3, MTMR9, MUC6, MYC, MYO18B, NAALADL2, NAV3, NIPBL, NOTCH1, NUAK1, PBRM1, PCDH17, PDE4D, PIK3CA, PIK3R1, POLQ, PPM1D, PRKG1, PRKN, PTEN, RASA1, RB1, RBFOX1, RNF43, RPL22, RUNX1, SAMD5, SASH1, SCN10A, SCN3A, SIN3A, SLC39A12, SLIT2, SMAD4, SMARCA4, SMYD3, SOX5, SPART, STK11, SYNE1, TGFBR2, THADA, TLL1, TLR4, TP53, TRPA1, TSHZ3, VEGFA, WWOX, ZFHX3

Column: 41467_2022_29767_MOESM3_ESM.xlsx-Supplementary_Data_File_8-Unnamed_5
Caption: sequenced whole genomes of 340 purified biopsies at high-depth (median 76X [range 40X - **1**)  Supplementary Data File 1 to 35
Genes (53): ACVR2A, APC, ARID1A, ARID1B, ARID2, AXIN1, B2M, BRAF, CCND1, CCND3, CCNE1, CDH1, CDK12, CDK6, CDKN1B, CDKN2A, CHD4, CTNNA2, CTNNB1, EGFR, ELF3, EPHA3, ERBB2, ERBB4, FBXW7, FHIT, H3C2, JAK1, KAT6A, KDM6A, KRAS, MAP3K1, MDM2, MECOM, MET, MYC, NOTCH1, PBRM1, PIK3CA, PIK3R1, POLQ, PPM1D, PTEN, RB1, RNF43, RPL22, RUNX1, SMAD4, SMARCA4, STK11, TGFBR2, TP53, ZFHX3

Column: 41467_2022_29767_MOESM3_ESM.xlsx-Supplementary_Data_File_11-Supplementary_Data_File_11_Genes_most_frequently_altered_by_structural_variants
Caption: sequenced whole genomes of 340 purified biopsies at high-depth (median 76X [range 40X - **1**)  Supplementary Data File 1 to 35
Genes (42): AGBL4, CCSER1, CDKN2A, CDKN2B, CSMD1, CTNNA3, DIAPH2, DMD, EXOC4, FHIT, GMDS, GRID2, IMMP2L, KIF26B, L3MBTL4, LARGE1, LRMDA, LRP1B, MACROD2, MIB1, MTAP, NAALADL2, NEDD4, PARD3B, PDE4D, PHACTR1, PRKN, PTPRD, PTPRN2, RABGAP1L, RGPD2, RUNX1, SAMD5, SASH1, SDK1, SLC24A2, SMYD3, SNX30, STS, TTC28, ULK4, WWOX

Column: 41467_2022_29767_MOESM3_ESM.xlsx-Supplementary_Data_File_12-Unnamed_2
Caption: sequenced whole genomes of 340 purified biopsies at high-depth (median 76X [range 40X - **1**)  Supplementary Data File 1 to 35
Genes (118): ABCB1, ACTL7B, ACVR1B, ACVR2A, AGBL4, AKAP6, APC, ARID1A, ARID1B, ARID2, AXIN1, BRAF, C6orf118, CCDC102B, CCND1, CCND3, CCNE1, CCSER1, CD1A, CDH1, CDH18, CDK12, CDK14, CDK6, CDKN1B, CDKN2A, CHL1, CNTNAP5, CRISPLD1, CTNNA2, CTNNA3, CTNNB1, CYP7B1, DNAH7, DOCK2, EGFR, ELF3, ELMO1, EPHA2, EPHA3, ERBB2, ERBB4, EYS, F5, FBXW7, FHIT, GATA4, GATA6, GPATCH8, HECW1, IGF1R, IMMP2L, INSYN2B, JAK1, JUP, KAT6A, KCNQ3, KCNU1, KDM6A, KRAS, LIN7A, LRRK2, MACROD2, MAP2K7, MAP3K1, MBD6, MDM2, MECOM, MET, MSH3, MTMR9, MUC6, MYC, MYO18B, NAALADL2, NAV3, NIPBL, NOTCH1, NUAK1, PBRM1, PCDH17, PDE4D, PIK3CA, PIK3R1, POLQ, PPM1D, PRKG1, PRKN, PTEN, RASA1, RB1, RBFOX1, RNF43, RUNX1, SAMD5, SASH1, SCN10A, SCN3A, SIN3A, SLC39A12, SLIT2, SMAD4, SMARCA4, SMYD3, SOX5, SPART, STK11, SYNE1, TGFBR2, THADA, TLL1, TLR4, TP53, TRPA1, TSHZ3, VEGFA, WWOX, ZFHX3

Column: 41467_2022_29767_MOESM3_ESM.xlsx-Supplementary_Data_File_13-Unnamed_1
Caption: sequenced whole genomes of 340 purified biopsies at high-depth (median 76X [range 40X - **1**)  Supplementary Data File 1 to 35
Genes (8): ARID1A, ARID1B, CD5L, ERBB3, FBXW7, MUC6, SMARCA4, TP53

Column: 41467_2022_29767_MOESM3_ESM.xlsx-Supplementary_Data_File_14-Unnamed_2
Caption: sequenced whole genomes of 340 purified biopsies at high-depth (median 76X [range 40X - **1**)  Supplementary Data File 1 to 35
Genes (24): AKAP6, ARID1A, ARID1B, C6orf118, CDH18, CDKN2A, CRISPLD1, CTNNA2, ERBB4, EYS, KCNQ3, KCNU1, LRRK2, MAP3K1, MUC6, MYO18B, PBRM1, SMARCA4, SYNE1, TLL1, TP53, TRPA1, TSHZ3, WWOX

Column: 41467_2022_29767_MOESM3_ESM.xlsx-Supplementary_Data_File_15-Supplementary_Data_File_15_Genome-wide_significantly_different_mutation_frequency_NCO_vs_CO
Caption: sequenced whole genomes of 340 purified biopsies at high-depth (median 76X [range 40X - **1**)  Supplementary Data File 1 to 35
Genes (47): A2M, APC, ASTN2, ATP10A, BACH2, BBS9, BRINP3, C2CD4C, C6orf118, CACNA1H, CD5L, CLSTN2, CPS1, CSMD2, DCHS2, EPHB1, FSIP2, GLI3, LRBA, LRRK2, MPDZ, MUC5B, OR4C12, PBRM1, PCDH17, PCDH8, PCDHA5, PCDHB13, PPP1R3A, PXDN, RYR3, SCAND3, SCN2A, SCN7A, SLITRK2, SORCS1, SORCS3, SPATA31D1, SPIRE1, SPTBN5, SZT2, TP53, UNC79, USH2A, WDR49, ZFHX3, ZNF568

Column: 41467_2022_29767_MOESM3_ESM.xlsx-Supplementary_Data_File_20-Supplementary_Data_File_20_Genes_in_Presenilin_action_in_NOTCH_and_WNT_signaling
Caption: sequenced whole genomes of 340 purified biopsies at high-depth (median 76X [range 40X - **1**)  Supplementary Data File 1 to 35
Genes (45): ADAM10, APC, APH1A, APH1B, AXIN1, BTRC, CCND1, CREBBP, CSNK1A1, CSNK2A1, CTBP1, CTNNB1, DKK1, DKK2, DLL1, DTX1, DVL1, FBXW11, FOS, FRAT1, FZD1, GSK3B, HDAC1, HNF1A, JUN, KREMEN2, LRP6, MAP3K7, MAPK1, MAPK3, MYC, NCSTN, NKD1, NLK, NOTCH1, PPARD, PPP2R5D, PSEN1, PSENEN, RBPJ, TAB1, TLE1, TLE5, WIF1, WNT1

Column: 41467_2022_29767_MOESM3_ESM.xlsx-Supplementary_Data_File_21-Unnamed_3
Caption: sequenced whole genomes of 340 purified biopsies at high-depth (median 76X [range 40X - **1**)  Supplementary Data File 1 to 35
Genes (77): ALPK3, ANKS1B, ARHGAP28, ASPH, ASXL3, CABLES1, CCR7, CCSER1, CDH12, CDH2, CDK12, CDKN2A, CDKN2B, CELF4, CHLSN, CHST9, CNTN4, COP1, DCC, DCLK1, DIAPH2, DNAJC7, DTNA, EBF1, EPB41L3, FAT3, FNDC3B, FOXP2, GABRG3, GAREM1, GATA6, GLIS3, GREB1L, GRID2, HACD4, IKZF3, IL1RAPL2, IMMP2L, INO80D, JUP, KLHL14, L3MBTL4, LAMA3, LRP1B, LRRC28, LRRTM4, MAGI2, MIB1, MIPOL1, MTAP, NAALADL2, NOD1, OTUD7A, PACRG, PARD3, PLIN2, PPM1E, PRIM2, PRKD1, RBBP8, RNF125, RUNX1, RUNX2, SGCZ, SH3RF1, SLC24A2, SLC24A3, SLC35D4, SLCO3A1, SNX30, SS18, TGFBR3, THRA, TLL1, ULK4, UNC13C, ZNF521

Column: 41467_2022_29767_MOESM3_ESM.xlsx-Supplementary_Data_File_22-Supplementary_Data_File_22_High_gain_events_in_ESAD_genes_of_interest
Caption: sequenced whole genomes of 340 purified biopsies at high-depth (median 76X [range 40X - **1**)  Supplementary Data File 1 to 35
Genes (23): C3orf62, CCND1, CCNE1, CCSER1, CDK12, CTNNB1, ERBB2, FHIT, GATA4, GATA6, IGF1R, JUP, KCNQ3, KRAS, MTMR9, MYC, NIPBL, PBRM1, SCN10A, SOX5, SPART, TGFBR2, TSHZ3

Column: 41467_2022_29767_MOESM3_ESM.xlsx-Supplementary_Data_File_26-Supplementary_Data_File_26_Genes_significantly_more_frequently_mutated_in_samples_with_genome_doubling
Caption: sequenced whole genomes of 340 purified biopsies at high-depth (median 76X [range 40X - **1**)  Supplementary Data File 1 to 35
Genes (17): C2CD4C, CMYA5, CSMD1, DCDC1, DCHS2, DNAH5, EDNRB, ERBB4, MYO1H, PPP1R3A, SLITRK1, TNS1, TP53, TPTE, TRRAP, ZNF415, ZNF804B

Column: 41467_2022_29767_MOESM3_ESM.xlsx-Supplementary_Data_File_32-Supplementary_Data_File_32_Curated_homozygous_deletions
Caption: sequenced whole genomes of 340 purified biopsies at high-depth (median 76X [range 40X - **1**)  Supplementary Data File 1 to 35
Genes (42): CDKN2A, CDKN2B, DCC, DOCK8, DPYD, GMDS, HACD4, IFNA1, IFNA10, IFNA14, IFNA16, IFNA17, IFNA2, IFNA21, IFNA4, IFNA5, IFNA6, IFNA7, IFNA8, IFNB1, IFNW1, IL33, KIT, KLHL9, KMT2C, LAMA1, MAPK4, MBD2, ME2, MLLT3, PDGFRA, PRKAR1B, RIT2, RUNX1, SH3GL2, SHBG, SLFN13, SMARCA2, SMARCAD1, TEK, TP53, VLDLR
